Paper: PMC5546489
Gene lists read by software from the paper's tables and supplementary files (Rummagene). Names were converted to human gene symbols, whatever the organism studied; row order is not kept.

Column: oncotarget-08-44410.nxml--Item
Caption: 20 and Superscript II reverse transcriptase (Invitrogen, USA). The reverse transcription was conducted at **3**  Primers used in this studyβ-ActinIL-1βIL-4IL-6IL-10IL-17TNF-αNQO1NQO2CATGPX1GPX2SOD1SOD2
Genes (7): NQO1 NQO2 SOD1 GPX1 GPX2 CAT SOD2

Column: oncotarget-08-44410.nxml--Genes
Genes (11): IL4 SOD2 CAT IL10 GPX1 IL17A NQO2 NQO1 IL6 SOD1 GPX2
